Paper: PMC5842026 (part 1 of 2)
Gene lists read by software from the paper's tables and supplementary files (Rummagene). Names were converted to human gene symbols, whatever the organism studied; row order is not kept.

Column: mmc2.xlsx-DE_genes-Unnamed_1
Caption: were differentially expressed (DE) at one or more time points during iTreg cell development (**Table S1**)  Table S1. iTreg DE Genes and Pathways, Related to Figure 1
Genes (2306): ATP6V0E2, LGALS1, SYNJ2BP, TCAP, TRADD, ATP1B1, CD6, PHC1, SPRY1, CRTAP, SLC6A6, ENC1, MIS12, TREML2, NFAT5, H1-0, SLC39A10, PBX4, PPP4R1, TMEM123, NPTX1, B3GLCT, IL1B, UGCG, PCYT2, BICDL1, PTPN9, USP53, TMEM106B, SAT1, PPP1R3E, POU2AF1, CALCOCO1, PRDM10, EGR3, FAM241A, UBE2V1, FAM53C, GADD45G, DDX20, ZNF561, CD99, TNFSF10, STARD4, KIF1B, ATF7IP, SLC35F2, TNFRSF1B, CLPTM1L, NCBP3, ZNF669, SFT2D1, DCLRE1C, GIMAP4, ACVR2B, DTX3L, FOSL1, TGS1, TTPAL, TP53INP2, TRABD, ETS2, TGIF1, ATAD3A, CCDC97, ZNF75D, SLC14A1, OASL, EPHB6, HERC1, PEX12, GON7, LDLRAD4, FBLN7, FDPS, TNFRSF12A, GLB1, S1PR1, RAD51C, GDPD5, COL1A1, ZBTB34, ZNF48, WSB1, GPD1L, SEPHS2, LCK, MAGEH1, KCMF1, RNF103, MORN2, HSPA2, EGR1, PAK1, TMEM204, SLAMF1, STAT4, RNF144A, FRMD8, VPS52, HFE, POP4, SNX20, HCFC1R1, BCAT1, JAGN1, DCP2, CYP1A1, ZNF780B, SP110, GIPR, SIRPG, BEX3, SDC4, ATF3, CSGALNACT2, SEMA7A, CTNS, ZBTB7B, GALNT7, GSDME, CLK3, SERTAD1, IFNG, AIF1, PLEKHA8, GEM, SAXO4, B3GALT6, TMC8, PRPF19, SIGMAR1, ARL5B, LMCD1, FABP5, LCOR, SLC1A4, EPHA1, ELAC2, BIN2, LEF1, CHST2, PFKFB4, GUCA1B, SPTLC2, ARHGAP25, DNAJC12, NMRAL1, PPFIA4, RLN2, PLAUR, GFOD1, ACSL1, LYPD3, OMA1, CEP152, NEK7, PTP4A3, THEMIS, SLFN13, APOLD1, FASLG, EGLN1, GABBR1, PARP9, IL24, DSG2, HEXD, GPR18, GBP4, POC5, FAM43A, SYNE2, TNFRSF11A, CYP1B1, MINDY1, SOS1, PAQR8, GIPC3, HDAC4, TLNRD1, ADM, CD52, YPEL5, APOL3, MEX3D, GTF2H3, CCL25, PGBD4, ADPRH, RTL8C, MINK1, UBE2H, BASP1, SERPINB9, MSL3, PM20D2, JAG2, ZNF189, GYG1, CD58, SLC25A33, UPRT, EIF5, TMSB10, CTNNA1, TRO, IRAK2, MOV10, RNF207, TRERF1, PRSS23, PDE7B, NLRP2, ENO2, CAPN2, MPZL2, GZMH, ATP10A, CD83, IL11RA, EVI2B, SENP7, OSER1, LYST, NRIP1, TXK, IL2RA, P2RX1, MTSS1, LY96, LDAF1, KIF2C, POU2F1, LYSMD4, GDAP1, LPCAT2, DYRK2, TMEM107, RHOB, ZNF485, GAL3ST4, ALG10, ACBD3, APOD, NKD1, SARAF, ZC3H4, PIK3C2A, IL1RN, TM6SF1, ARHGAP15, CRELD1, CR2, SAMHD1, SARDH, S100A10, AMIGO2, VAMP2, MVK, SLC25A45, HYPK, TOMM40, ARMC7, WDR41, EID2, ZBTB41, MB21D2, ARMC6, CAMK1D, RAB13, SHARPIN, FARSA, PABIR1, GPR160, ICMT, MBNL3, GLS2, CCNG2, TMEM9, HHLA2, METTL6, ADAT1, THEM4, RITA1, CEP19, WHAMM, CHD7, CPPED1, SPRYD7, CCM2, KLHL17, PIP4P2, FGFBP2, MIIP, FURIN, ZNF200, CCL2, FCRL4, CAVIN1, SLC9A5, NRGN, KIF24, TRAF3IP3, CD320, KIAA0513, PTCD2, UROS, COQ2, PLK3, GIMAP8, NCS1, BHLHE40, NFKBID, TSPAN33, DENND10, MVD, ZNF460, CORO6, GIMAP7, PLAG1, PALD1, KIF3C, TAP2, ECI2, NPIPB11, RAB32, DNAJB1, SPART, ACOT2, SLC9A8, DNAJC1, ZBED2, EEF1AKMT1, CFL1, RMND5B, IMP3, FAM162A, CBR1, PFKP, DOCK8, ACAT2, RNF125, CD2, CCR4, ZNF165, LY86, PUM3, PDE4B, SNX19, RBM15, GPD2, BCL6, SLC7A5, REX1BD, EID3, GOLGA2, TAPT1, IL15RA, KDELR3, IGSF9B, NT5E, RRP36, SNUPN, ITPA, IFIH1, DHDDS, GDF10, ZBTB5, VGLL4, TMEM81, MYDGF, EMP1, PLCXD2, F11R, PSKH1, ANKRD61, OGA, ARL3, MMAB, RGS14, DPP3, TIMM10, TRIM69, DDIT3, ZNF79, CA9, CISH, MCOLN2, CSTF2T, CD28, RRP7A, MRM1, YPEL2, NAA40, CCL5, HIC1, KCNN4, TAF6L, ABTB2, URB2, CST7, TNFSF8, SUN2, MTM1, DDIT4, LZTFL1, AHRR, NDFIP2, DCTN4, ATP6V1G2, PIK3R6, SMARCA2, CLTB, PLAGL1, B4GALT6, RGS2, ACSL4, RAB38, ATP12A, PAQR6, DNAJB5, DHRS3, MAL, TIMP1, TFCP2, LAP3, PMVK, ARNT, CTDP1, ENDOD1, DHCR24, DPYD, SERP2, S1PR2, BLOC1S1, SLC27A2, IL6R, MTRES1, NEFH, RALGPS2, PIGM, CKS1B, SPHK1, CRISPLD1, TNNT3, CENPB, MYBL1, GPR65, DUSP1, TRIP13, NELL2, NICOL1, CD63, SHISA2, F5, MATK, SEL1L3, RTP4, EHBP1L1, KMT5C, PPFIBP2, TMEM273, PDGFA, NIPAL4, DACT3, HERC5, ZNF154, RASA1, VPS37C, ETV6, RICTOR, KIAA0040, SLA2, RSBN1, ILDR2, KCTD17, CENPC, WDR46, JPH1, IRF7, FMNL1, COPS7A, OAS1, EXOSC5, AIMP2, ABCB7, HILPDA, BTG3, RNF157, TMEM80, IMPACT, SLC37A3, P2RY8, GATD1, NPAT, ZMYM1, RSU1, G0S2, CTR9, IRAK4, CD82, SEPHS1, HCAR1, EML2, EMG1, MEF2D, CARD16, LGALS3BP, METTL9, RORA, L3MBTL2, SLC9A3, MKKS, HERC3, PRPF39, IFRD1, GLA, ABI3, SOCS1, GADD45B, GPR171, TRIB1, CTSB, CEP44, GFI1, KDM6B, NR3C1, NDUFB4, CCNB1, CLDND2, OTUD1, REST, GABARAPL1, SLC16A13, PTK2, ZBED8L, IDS, IL2, SFMBT2, YIPF2, GABPB2, ZNF699, CD274, YPEL3, STMN1, ATP6V0A1, MZT1, LIPA, MRPL58, UFD1, BRCC3, HS3ST3B1, FAM78A, ELOVL4, SPRYD3, STXBP2, ZNF783, PLPP1, CDH24, BCL11B, JOSD1, PDIA6, ADD3, SYNJ2, HINT2, IER3, DZIP3, PKNOX1, CHCHD4, ULK1, TTLL3, ZNF232, XRCC2, FANCE, NFATC4, UCP2, P2RY10, CLDN1, IPCEF1, BATF3, NFATC2, FBXW8, BCL2, IL21R, RFXAP, USP21, SLC48A1, MIPEP, GZF1, CSRNP1, MRPL16, NIBAN2, ZFP36L2, KHK, AVEN, PHF19, PAM, NUFIP2, CARD19, TCF19, ARHGAP5, CASP4, PPP1R15B, LTB, SYNGAP1, LDLR, CMTM6, ZMAT1, RRP15, TBX21, SRRD, MTHFR, HIP1R, SEC14L1, SCML4, SHF, GPATCH4, CSRP2, TRMT10A, CHIC1, GALNT12, IQGAP2, DECR1, TMEM102, VPS13C, HMGCR, APOL1, KCNG3, ATM, MYADM, MFSD1, CHMP3, PLSCR1, NEK6, PPP1CC, PIM3, WDR19, FDXR, DERL3, PUS1, SLC35F6, PLAGL2, PARP8, FGF11, SNTB1, CXCL8, MYL12A, CLN8, SLC46A3, TIPE2, CD93, P2RX7, SAMD3, PARP14, TCEAL9, SYNE3, PIK3CD, MOB1B, TMPRSS3, KLHL25, HDIP1, PAFAH2, RGS1, FHOD1, ZNF771, ZNF202, KCNK5, KLHL24, ACADVL, ABHD4, IL12RB1, TNFRSF21, PRKAR1B, CD7, PPP1R10, TFDP1, MTF2, HYLS1, ABL2, WHRN, PMEPA1, WWC3, RBPJ, FXN, SREBF1, HDAC7, MINPP1, CXCL16, CA2, IL18RAP, SLA, TIMM8B, ZNF395, POLR1B, NLGN2, MNMIP1, ACCS, TP53INP1, LRRC20, PANX1, NCF2, MARF1, PCMTD2, UMPS, LCORL, UBLCP1, BDH1, DNAAF2, PTTG1, LIMA1, KLHL11, NDUFAF3, IKZF3, GALNT10, DNAJB4, LPL, CNP, MAML2, NAPA, THBS1, LYSMD3, SESN1, TM7SF2, HRH2, ZNF480, CES2, CAPN12, CCR9, ATF5, CBX4, ZNF75A, WDR54, WSB2, MECR, DDX18, IL10RA, ZBTB43, UTP4, PRMT6, CARMIL1, RBM45, ITM2C, ARHGEF3, SATB1, LEPROTL1, PRKCQ, ARF4, CPNE8, MED22, DLG4, SERINC1, DOLK, ALDH1B1, ARRDC3, LMBR1L, PHC3, TCTA, LPCAT4, THUMPD2, LRRC32, EFHD2, METTL23, PUS7, SHMT1, LYRM7, PDE4D, IKZF4, SPON1, ATPSCKMT, SMUG1, TPD52, CASP8, ACAD9, MYO1G, CEP97, SLFN12L, SBK1, HYCC2, PARP10, XRCC4, PPAN, YDJC, NKG7, GCNT1, PARP2, SLC9A9, LTV1, LYAR, ZNF32, ARSA, IL13, TMEM154, ZNF439, MANF, PYCR1, UTP14A, CBX2, FHIT, PSTPIP1, MAPK13, FOXP3, EIF2AK2, ARHGEF2, LCMT2, RAB30, MARCKS, SLC30A1, FOSL2, GSE1, NAF1, PASK, NEK4, ABHD11, GALNT6, PAN2, COA7, ELL2, BORCS7, DGCR6L, VDR, SLC5A6, EPAS1, CCDC88C, ARPC4, USP35, CA11, EOLA2, FCGRT, ZNF724, IRGQ, HS6ST1, SAMD9, EARS2, WASHC5, UTP20, GOLGA7B, SEPTIN1, EVA1C, LMBRD1, RCAN1, KIF26B, E2F5, SIRT4, HECA, AGMAT, CLDN11, MX2, NEXN, TMEM71, CRKL, CASP6, CAD, TNFSF11, IPO9, RWDD4, KDM7A, DDX60L, INSR, GNA11, FBXO11, KIF18A, NUDCD1, SETD6, ITM2A, CAMK2D, CTSL, FADS3, G6PD, CKAP4, GCSAML, LYRM2, MICAL2, NDUFAF8, FAM111A, FLT1, MT1H, ZNF708, SAMD10, GFUS, MRPS7, NEU1, MDN1, CD200, RXYLT1, BCL2A1, TSR3, LONP1, KLF4, ZNF195, GPR132, TLCD3A, CNEP1R1, DIS3L, RDM1, CCDC86, GADD45A, JAZF1, MAP3K1, SPRY4, RAB21, KLHL28, DACT1, MBD3, SLC38A5, TNS3, CCNT1, DIXDC1, PPIL1, TPM4, REG4, ANKRD34A, PEPD, STX11, CTNNB1, RHOC, AGPAT5, IFIT2, THAP3, SPDL1, UQCRC2, CDK4, PGAM1, SOAT1, ARHGEF9, NTRK1, TSPYL2, IL23A, NETO2, FMOD, TAMALIN, LY9, CTPS1, ARK2N, FADS1, SURF6, ACOT7, SPRYD4, RBM15B, OAS3, TESK2, PPFIBP1, FUOM, RNF19A, MDFIC, IFFO1, IRF2, LAX1, MCAM, IFNAR1, RABAC1, EIF4A1, MICOS13, FNBP1L, POLR1A, SLC2A6, THAP7, DOK1, NDN, ERRFI1, ZNF45, YAF2, C19orf38, ACTG1, SLC25A22, ACP5, TMEM131L, GMEB1, TXNDC9, NLRX1, LRRC45, SLC18A2, TMEM186, RESF1, MOCS3, ABCD2, PGBD2, CES4A, CARMIL3, ACTB, SOCS2, PABPC1L, SSX2IP, HDGFL3, PPP1R16B, RANBP9, GSPT2, CREB3L3, CLK1, POGLUT3, TTK, PALLD, RNF170, HSPA1A, CRABP2, S100A6, PSPH, GSTA4, CCDC74A, PRMT2IP, CTSH, MRPS6, B4GALT2, ELK4, HBEGF, YOD1, GPR137B, HOMEZ, NBEAL1, ID3, DUSP6, ITGB7, FAM171A1, NR4A2, SOCS3, GRINA, ZNF382, TP53, KLF7, NPC2, SRD5A3, DTNBP1, HERC2, GIMAP5, CRIM1, TSPAN17, NMT2, ASB2, RFNG, SFT2D2, PPP3CA, EVL, HPS6, RALGAPA2, HABP4, ZNF850, PERP, LRR1, FOXP4, B4GALT1, ISG20, SMAD5, DNAJC25, GM2A, BRIP1, CDC50A, CPM, LY75, GRWD1, ADAP1, DIPK1A, CHPF, ZNF700, RFK, COG2, SGTB, NRN1, ZFC3H1, IARS1, FNIP2, NOLC1, NIFK, SYNGR2, CYFIP1, IKBKE, GLT1D1, PARP4, VIM, SESTD1, JAKMIP2, C1QTNF6, PLEKHM3, HNRNPU, DUSP23, LACTB, MREG, KLF12, PPP2R5D, QPRT, SUOX, DPCD, ATP1B3, MXD1, MYO1B, NCAPD2, BTN3A1, SPOPL, B3GNT5, F8A1, SQLE, DOK2, RTN4IP1, ANKRD50, MEX3C, WASHC3, RHOU, TNFSF13B, PDSS1, ZNF792, TMEM167B, UQCR11, EXTL2, APEH, RABL2B, DLAT, CCNB2, FHL3, MVP, HSPG2, WIPF1, TASL, LRRN3, LACTB2, VRK1, FCMR, SDCBP2, BYSL, ZNF789, C12orf57, DUSP3, LRIG1, TTBK2, GPR174, MAGED2, ZUP1, GBA1, NPW, NAB1, IL27RA, PTRH2, HAPLN3, SLFN5, HMBOX1, SMAD1, SC5D, TMEM250, TRIP10, CAMSAP2, PKIA, SLCO4C1, MRPS16, FERMT3, GAN, UAP1L1, BNIP3, NLN, DFFA, ZNF346, ARHGAP31, BIRC3, FAM111B, TRAF6, BSPRY, CREBRF, CERKL, BLVRB, ZNF107, PDXK, AFF3, CLCN6, TADA2A, CCNB1IP1, FGL2, GBP1, POFUT4, ARHGAP4, INSIG1, MKRN2, GEN1, ZNF302, TMEM203, EPDR1, TMPRSS6, POU6F1, KIF5C, INTS9, APOL2, CHMP4B, NEK2, ZNF678, ESCO2, PRCP, SH2D1A, PHYH, TUBB6, FUT8, NINJ1, ZDHHC16, PSMB9, ZNF831, DUSP5, STRIP2, CITED2, ENOX2, CCDC71L, UTRN, NIT2, S1PR4, PRRT3, OAS2, SACK1G, TCP11L2, ZNF41, SEC14L2, SIPA1L3, AARS2, FANCF, UBN2, ADAM19, LUZP1, BPNT2, FAM199X, SH3GLB2, CORO2A, WDR4, SPAG4, ICOS, SERPINB1, FBXO6, FPGS, MX1, TAF1D, PRIMPOL, IRF2BP1, ERG28, IL12RB2, SKIL, ATP2B4, MT1X, NUFIP1, IDI1, RECQL4, VNN2, ZBTB25, MMP2, GPSM3, RCN3, MFSD2A, TRANK1, UBXN7, ARMCX4, SLC25A37, KLF10, TMEM59, ZKSCAN8, SRBD1, GSTK1, IFTAP, XYLT1, NDST1, C12orf43, FLCN, DAPP1, BBC3, RIPK1, EMP3, BMPR2, TDRD7, LRP5, CTSO, MAN1A1, SESN3, DEGS1, CD40LG, PRDX4, RB1, PITPNM2, CTTN, TIPIN, ROR1, NMRK1, IL18R1, RAB12, SHISAL2A, ACLY, ANKRD37, DEPDC1, TRPM2, RPP25, TLE2, WDR77, PTPRK, RYR1, CORO1A, FLOT2, UEVLD, MRC2, ATAT1, AUTS2, SFXN3, CNN3, AP3M2, GNE, CASP1, NRIP3, PRKAA1, ALOX5AP, ERMP1, WIPI1, SEMA4C, PTPRE, PCGF2, GBE1, NCF4, MAP3K8, CISD3, P2RY14, CYBC1, ASIC3, DDRGK1, TRAT1, MAK16, UTY, NTPCR, MRPS18A, BCDIN3D, C2CD4D, GIMAP6, EEIG2, MAP4K5, SPATA24, GOLT1B, IL7R, AHI1, GIMAP2, CD72, DBNL, RELT, KLC1, CSDE1, MTA3, MAFF, USP12, RETREG1, MRPS33, SIK1, SLC27A4, MYD88, SLC35F3, SNX33, CCL20, UBE2L6, MSRB1, TGFB1, METTL1, PLXNC1, GTF2I, RBMS3, KLHL22, PARVB, EBP, UHMK1, PHF1, STXBP5, EEFSEC, KRT79, MAMLD1, STAP1, MAP7, ZSWIM7, RAD50, GPC2, UPP1, PNISR, CILK1, OCIAD2, TTLL1, MCL1, BMAL1, PDE1B, RLIM, MSMO1, PSD, TCAF2, KLHL13, NAP1L5, EIF6, GMIP, ST6GALNAC4, AFAP1, MRPL1, PHEX, WBP1, CSPP1, TMCC2, INPP5F, BLOC1S4, RUNX1, GSTO1, KCTD11, ZBTB10, RTKN, RIGI, ZNF780A, AOAH, FAHD1, FAM13B, GNRH1, IGSF8, PSTPIP2, QTRT2, FAS, LAG3, KAT2B, GZMB, TNK2, SLC43A1, ICAM1, PYM1, TMCO6, FTL, TYSND1, RASGRP4, FAM241B, STAT1, PTPRJ, GPX7, OLFM2, ZBED6, ZCCHC24, B3GALNT1, SCARB2, CSF2, DNMT3B, UMAD1, CLIP3, AHNAK, CCDC186, PDE3B, RBM33, CPOX, IGF2BP3, TYMP, CALHM6, ZBTB18, EMC10, GATAD2B, BORCS6, MLH3, AK4, MT1G, MYBBP1A, SLC29A2, PIGW, PLAAT4, P4HA1, C16orf54, DDR1, CREM, HACD4, MED11, CASP10, TAP1, TYW2, GK, ENPEP, ATP6V0D1, UBL3, LAT, RASA2, ST8SIA4, ZNF341, GPS1, NEDD9, CDCP1, CD160, LPXN, ACADM, MPZL3, HAVCR2, DHX9, IL2RB, ARID3B, AXIN2, DUSP10, ANXA3, CD300A, IVNS1ABP, MTNAP1, JUNB, RWDD2B, TNFSF12, GJB6, DOCK9, NIBAN1, MEOX1, HLA-DMA, FBXL20, SRSF2, PYCARD, FEM1C, PCCA, CDKN1A, WDR18, OLAH, NCEH1, THEM5, CAPG, SDF2L1, ZNF691, ANXA2, RNF215, MED10, NUP42, HEXIM1, SPON2, NUCLEOLIN, GJB2, DYRK3, FAR2, ITM2B, KDELR1, GRAP2, TRIM35, ZFP69, MARS2, PRKAB1, NR4A1, PYHIN1, SAXO6, CD1C, RDH14, NAPSA, RSAD2, NHS, MARCHF2, NSMCE4A, DHFR2, CTDSP1, GFER, MAST4, GEMIN4, CCDC71, FAM174A, ZFP36, NAGLU, ID2, ARHGAP19, LSS, CD101, SFN, RAB11FIP1, HSPBP1, CNPY4, PARS2, PRKCB, SRM, GPR183, IGFBP2, ZNF320, CYTH4, PTK2B, TNIK, PTGFRN, RCSD1, BIRC2, ANKRA2, SPAG5, ARHGEF7, UNKL, ABHD15, MXD4, ZNF768, VPS18, CTNND1, DDX52, DTD2, COQ7, DENND2D, COL6A1, TRUB2, PARP3, RORC, PSME3, RNF31, ENO1, FRY, SIDT1, USP49, MRPL20, RGS3, SMAD3, STX1A, AHR, ABCG1, BEND5, PRAG1, DUSP4, TTYH3, PDCL3, ACVR1, UFM1, ZNF181, CRY1, DMTN, SLC30A6, RAB11FIP5, CPEB2, DLGAP4, IFI6, KLF11, SDCBP, CYTH3, ADAMTS6, ZNF37A, TMED3, RARG, ACACA, SECTM1, REL, STRADB, USP40, CACHD1, TC2N, DDX3Y, NME6, IFITM1, TMEM185B, ISYNA1, LTBP3, PHF21A, PPOX, CCR2, SOX4, VIPR1, ITGAV, RUVBL1, AAK1, SFR1, FBXL16, XCL2, CHST15, LIF, FKBP15, PTGER4, EXOSC2, RGS16, PCP2, AKAP1, MELTF, SYT11, APOBEC3F, PPM1A, ABAT, SH2D2A, EHD4, C2orf69, GUK1, CD9, NR1D2, PKD2, CCR7, BCL3, DUSP22, ANXA2R, HPCAL4, SAMD8, CISD1, IZUMO4, ACSL5, IP6K2, GBP5, IFI44, TXNIP, ZSCAN32, SIRT1, FZD6, OTUD7B, PGPEP1, AFF4, TRAK2, HEMK1, SZT2, FBRS, SUSD6, HVCN1, MT2A, KCNA3, HACE1, PSME2, SCAI, ZNF331, IGFBP4, NUAK2, PNRC1, DNAJB2, FBXO4, ZNF441, AQP3, HMGCS1, WBP4, NDUFAF4, PES1, DBN1, OIP5, MRPL57, ERAP2, PRKX, KIAA1671, RPS27L, MAP3K2, IPMK, UBASH3A, SYPL1, PUF60, NEMP1, ADGRL1, ZNF253, DPP4, ARL4C, TRIM41, CHPF2, MRPS28, LBH, KCND1, NLRP1, EXOC3, TIAM1, P2RX5, PLPP5, CLEC2B, INSIG2, IRF8, SERPINB6, ALDH3A2, TIGD2, WDR73, PPTC7, PRKACB, DHX58, DENND1B, TTC9, ADSL, CTNNAL1, NR4A3, SPAG9, ZBTB14, APOL6, HPGDS, NCR3, PLGRKT, CMPK2, RHNO1, FAM8A1, ANXA1, ATOSA, VAT1, UBTD2, HDAC5, TRIM23, DHODH, TRIM21, NINJ2, SLC16A3, TSPYL5, SERPINE2, TNIP3, EPHX2, FAM120AOS, PSMG1, CCL22, TSC22D2, ABCB1, RAD51D, AOC2, NME1, TSC22D3, IL1A, RAPGEF1, LAYN, SIPA1L2, HMGA1, TAF4B, STAM, PDCD4, MICALL1, CMTM7, SSBP3, PCYOX1L, REEP2, RIOX2, HNRNPM, MAFG, PLCH1, PER1, DNAJB12, TMEM97, C3orf18, LIMK1, FAM76B, LGMN, CARF, DNAJC11, CEP120, NCOA5, MAPKAPK3, F2R, PLEK2, NLRP3, NDUFV2, LAMP3, ZNF805, PAK1IP1, POMK, LIMD2, USP18, CD1A, RC3H1, LRRC14, RAB8B, LPAR2, JUP, GPRIN3, KLC4, WARS1, TRIM8, NOG, MMP25, EEIG1, SELPLG, POGLUT1, MARCHF5, RRAS, CLN6, ITGA4, MLLT11, ZNF33B, DYRK4, PDLIM7, KBTBD8, CCND2, BTBD3, ETV3, ECE1, STK10, HBP1, PLS3, PTMS, RECQL, OPTN, MTURN, SYNE1, TNFRSF9, IQGAP3, PJA2, KCNH4, BCOR, TUBA4A, CACUL1, RAC3, PDCD1, RASAL1, FANCC, ZNF563, CNDP2, FBXW11, TEX30, ZNF514, PEMT, TRAM2, PTPRCAP, GNB4, XAF1, TMEM63A, SAPCD2, DOCK11, KDM5B, NRSN2, MSL2, MPZ, ITPRIPL2, PGBD1, VASH1, APOBEC3G, DOK4, SP140, CCDC69, ELMO1, TRIB2, SLC35C1, CTLA4, POP1, LDHA, MYO1C, IRF1, RNASE6, NDUFB8, FOXRED2, AGA, NOL6, RBMS2, TNFRSF4, CASP3, INO80, FDFT1, COL6A2, EXOC7, KBTBD7, IFRD2, LRFN4, CBS, ARFRP1, H2BC12, ITPRIP, RNF24, TGFBR3, REXO4, PARD3, IFIT3, GNG4, ZBTB32, IFI35, TOX, SUMO4, LTBP4, RIPOR2, ADGRE1, NDRG4, SETMAR, PLP2, PTK7, ARRB1, SAFB2, CD33, UTP3, DDX60, ANTXR2, ERN1, JUN, SAMD9L, CCDC28A, GUCY1B1, IFT20, EBI3, EXOC6, SKA3, DUSP2, H2BC21, RASGRP2, BRCA2, BCS1L, SMG6, DESI1, LTA, PAIP2B, PHPT1, SYNGR3, PGK1, RPUSD2, JRKL, AIM2, MBLAC2, THEM6, DYNC2LI1, SCML1, FKBP14, ATN1, PRKCD, SYP, ORAI2, NMI, GZMA, MBP, PRRT2, THEMIS2, ARID5B, MTCH2, ABCF2, UBXN11, PTGES2, RUMY4, TIPARP, MAF, CD48, TIMMDC1, DPEP2, PBXIP1, UBE2R2, HPDL, PPP1R3B, OSM, OGDH, NFIX, POLA1, CFAP36, RDH10, IL1RAP, RRS1, NOP56, CARD8, ITGA5, MYO1E, HSPA1B, ZKSCAN5, GIMAP1, COL6A3, GKAP1, ADA2, IFI44L, AHCYL2, PCK2, SNX30, CEBPB, CYB561D2, RASGEF1B, SLFN12, EEF1AKMT3, PIP5K1C, ZC3H12D, BID, RASSF2, CYSLTR1, IRAG2, SETD4, SMIM24, EGLN3, PTGR1, BNIPL, SH2D3C, ACAA2, DDX31, RCBTB2, ELOVL6, GATD3, ZNF93, DNPH1, MRM2, TRIM26, DHCR7, APOBEC3H, OTUD3, AGO2, COL5A2, IRF2BPL, IL32, SYTL2, RASSF8, INPP4B, ATOSB, PLIN2, C1RL, DCAF4, ISG15, GBP3, FAM117A, CXCR3, ZSWIM6, OTUD4, CSNK1G3, TNFSF14, ITGA6, NAXE, ANKRD13A, CCT5, SMAD7, SBNO2, SSH2, PHF6, L3MBTL3, PDLIM1, PDP1, LARS1, KIF23, TNFAIP3, NDRG1, KRCC1, GPR157, CHAC2, LSP1, EPSTI1, LAPTM4B, SOCS5, FAM110A, CA6, TAF1B, POLR3C, SLC25A13, BNIP3L, GALNT2, ITGAE, CRTC2, GTF2H5, GNG8, MBIP, DDB2, ATRIP, SMPD1, SDAD1, MESD, CD200R1, INTS5, GSTM2, XBP1, ATMIN, IL17RA, VSIG10L, CHI3L2, S100A4, GDPGP1, PTAR1, CHST3, MPP1, ARRDC4, NDUFB7, C8orf88, TMEM161B, TMIGD2, LITAF, MT1F, EBNA1BP2, GOLIM4, TNFRSF10D, PAGE2B, CD79A, KIAA0930, FADS2, GRAMD1B, RNF208, STK35, BTAF1, HEATR3, DARS2, OXLD1, RO60, MT1E, PLAC8, SNN, ABI2, SPSB1, SLC9A7, ZMAT3, MTMR3, ZFP36L1, KBTBD6, TMEM223, TTC17, MRPL12, XAB2, ZNF43, PHF10, IST1, TIMM23, TMED8, CCL24, WDR45B, CHRNA6, N4BP2L1, NFKBIA, ZNF641, MACROH2A1, TBKBP1, RPL7L1, ZNF761, CARD11, PWP2, DCTPP1, IDE, DDAH2, FYB1, FASN, SH3RF1, PHTF1, NFE2L3, UNC119, ENO3, KLF2, DHX37, PUS10, GRB7, GRK3, PARP12, BTLA, DDX28, GPCPD1, ZNF24, SFI1, ME3, SEC31B, IL16, SCYL3, PFAS, PLEKHA2, ALDOC, SCFD2, FERRY3, FAAP100, AGRN, CCNG1, SPINT1, MIDN, ARHGAP12, IFIT5, PSAT1, ZFP62, FCGBP, ESPL1, SLC12A9, RRP9, GPR155, ARHGDIB, C1orf162, PFKFB2, FKBP5, EFEMP2, ZNF611, LXN, CHST14, MORC2, LPAR5, DEPP1, PLEKHG1, FHIP2A, TRMT10C, ALG8, EIF4EBP1, TMEM120A, MINDY2, HOXB2, CYTH1, TRIB3, EVI5, FBLN5, TUBGCP5, TTC24, BCAS2, DAZL, CCDC124, HELQ, MORF4L2, SNAPC5, BTBD6, GNA15, LPIN3, POLD4, GPR68, RIPOR1, DYNLL1, MBD2, NHERF1, RNF40, PLD6, PFKFB3, LRATD2, SSTR3, H2AJ, RALB, EBLN2, POGLUT2, SHLD2, KIT, TNFRSF18, BMF, CASC3, RIMS3, TOMM40L, GLIPR2, KLHL15, RHOBTB3, PTGER2, TTC39C, NCR3LG1, PMAIP1, PGGHG, C14orf93, MAPK7, ISCA2, CMTM3, NUCB2, SLC4A2, STAG1, MRTO4, PREX1, TMEM88, CPD, KYAT1, FKBP2, SH3KBP1, PPP1R15A, LMO4, PUDP, ZNF347, CCND1, CCNI2, HDHD3, CHLSN, PLEKHF1, SMTN, PACSIN3, LPAR6, ERVH48-1, DHFR, MAPK8IP3, DNPEP, CEACAM1, HSD17B7, SGK1, PDE4DIP, NOL4L, PHF23, SH3BP2, CD151, PIK3R3, WIZ, RGCC, ACSS1, PGM2L1

Column: mmc4.xlsx-HIC1KD_DE_48h-Gene_symbol
Caption: [FDR] < 0.05, indicating that HIC1 is a major regulator of iTreg cell priming (**Table S3**)  Table S3. HIC1 Knockdown DE Genes and the TFBS on Their Promoters, Related to Figure 3
Genes (1029): SLC27A2, CD8B, TNFRSF8, THBS3, MEF2D, APOBEC3H, SCAMP5, MATCAP1, LAIR2, AKAP12, GAL, UCHL1, TRIB2, DAPK1, ID2, HK2, ADNP2, TTYH2, LAMP3, TPM2, KSR1, PLIN2, RAB11FIP4, CEACAM21, CRIM1, AHCYL2, SCD, CAPRIN2, DSTYK, LMO4, ODC1, ACACA, MRNIP, MARCKS, TOX2, SMKR1, TIPE3, RASGRP2, TEP1, CSF2, POP1, TEAD4, APOBR, NEXN, POLI, C9orf72, DHX33, MYOF, AFDN, URB1, SERPINB1, RIGI, JAKMIP1, SDCCAG8, CST3, TSPYL5, BTN3A2, PPP1R3F, RRP12, ADPRH, ATP11A, DSN1, SLC25A44, BAG2, IFIT3, BCL3, SMOX, VPS8, IGF2BP3, PLTP, ADAM9, PLAGL1, CCDC14, E2F7, CD84, CYP1B1, SLC25A24, TAGAP, CISH, SOAT2, KIFC2, FADS1, CAPG, RMI2, CHML, SLC12A2, TIMM8B, PPP1R2, STMND1, SLC12A8, MEOX1, SEPTIN1, SPHK1, IPPK, ZNF367, TEX261, CXorf38, TAGLN3, KLHL18, GRAMD1B, ZNF397, CEACAM1, SIPA1L3, PHLDA3, IFI6, GZMH, LCOR, STMN3, YPEL3, H2BC9, FHL3, TLCD3A, ACBD4, TNFSF13B, FAM120B, PRSS23, MYC, CCR2, TSPOAP1, GLB1L2, ARHGEF12, SIGLEC12, MYO1D, PDLIM1, SAMD3, SLC39A3, TCEAL3, EXOSC4, HAGHL, SERP1, CBLN3, RSRP1, OSM, MLLT11, PHF7, PMF1, IRF4, ZNF169, AMT, PIK3CG, ACADVL, HSPA1L, MDN1, COL6A3, ERCC6, RBSN, SYNJ2BP, YBX3, GPC2, TMEM150A, IBA57, SPINK2, PHF1, FRA10AC1, CD109, HPSE, PCSK7, GNG4, ZNF581, KIAA1671, INPP5D, GAB3, ZNF33A, SESN1, PXYLP1, DHX58, PAK1, DUSP2, SSH3, TIMP1, PDXK, SANBR, TRIO, MYL12A, DENND11, IL10RA, NIBAN2, DNAAF5, DEPP1, HSPB1, S100A5, TRANK1, SESTD1, CYP4V2, ACSS2, KLRD1, DRAP1, HVCN1, PBX4, PLEK2, COL1A2, LRRC28, FGGY, ALDH1B1, IRF8, TMEM80, PDE7B, FXN, LZTS1, HLA-DPA1, CPT1A, TMEM121, CRAT, TRIB1, DLG4, TNFRSF4, MYCBP2, PTK2, IFIT5, CARD16, PODXL2, PLEKHB1, PRRC2C, GSDME, CCDC82, DHFR2, PARP12, CHST2, NPDC1, RIPK2, ADORA2B, SEPTIN11, TESC, URB2, SRD5A3, CHLSN, LPGAT1, GZMA, SHISA9, CXCL8, GBGT1, HSF2, TGFBR3, B3GALT4, IL12RB2, CAMSAP2, APOD, ZNF600, GLRX, CREG1, HDAC6, HLA-DMA, PPP1R3E, HASPIN, GPX1, LDLRAD4, CCL20, CXCR6, GALNT10, NRSN2, ERN1, TLCD1, GNB4, RHOBTB2, GCK, MIIP, BRICD5, SLC2A6, SNX33, CDR2L, KATNB1, FMNL2, XPNPEP3, PSEN2, IL1B, CSGALNACT2, EBI3, SHC4, CXCL10, ZNRF2, KRT79, ICAM3, DDX60, KIF7, FAM43A, FSCN1, CALHM2, GHDC, ABCC1, TSTD1, RDM1, GRAP2, ORMDL3, VMP1, DPP4, GLIPR2, MAL, CHST7, MXD3, TNS3, TOP6BL, VAMP1, HEG1, LUC7L3, STAG3, FLVCR2, PYCR3, ERMN, SPTBN5, HPGD, GDF10, CST7, SECTM1, IP6K1, SYNJ2, HSD17B8, ENC1, MT2A, ASRGL1, SLC2A8, KNTC1, RAB38, MAP6D1, MRPS22, SVIL, STX17, CASKIN2, NFATC1, STX3, CARF, DDI2, PEX2, HPDL, ADRA1B, NLE1, HLA-A, IDH2, APOBEC3D, SLC46A3, ROR1, ZNF841, RASGRF2, SNX8, ETV4, ADAMTS3, PROSER2, CXCL13, SOCS1, GDF11, ANKLE1, ITGAE, SFXN4, HLA-DRB1, UTP20, SH2B3, DHCR24, MPZL3, ATXN1, LEPROT, ZNF711, NSMF, ANKRD55, BTN3A1, PES1, RASAL1, CD80, PPFIBP1, CAVIN3, GGH, BMERB1, PARP15, LRP6, ARRB1, AFMID, MTSS1, SUSD4, ANXA9, TMCC2, ADAM19, MPDU1, ZNF226, CPNE2, NOTCH2, SMURF2, ENTPD5, CCL17, ANP32A, ESRP2, SPP1, PCMTD1, TPRG1, LTBP3, SEMA4A, TMEM200A, AIFM2, PARVG, CTSH, MTMR10, CTSB, ABAT, PTPN14, HNRNPH2, GPR87, ZNF438, CAPN2, FAM111A, ANKEF1, TBC1D5, ACCS, ENTPD4, CBFB, SPART, NKD2, APOBEC3G, CEP44, SPR, MSANTD2, PEBP1, TEAD3, LRRC75B, TMPRSS6, CYB5D1, C1QTNF6, EPHA1, ERMARD, TRAPPC6A, WDFY4, SYPL1, IDUA, IL1RN, SLC43A1, P2RX5, CKAP2L, GLT1D1, MACF1, ZFP62, FLOT1, RLN2, REL, SYTL3, NR2F6, NCF4, GALNT3, OAS3, HEMGN, UBASH3A, AHCY, GNG2, TMOD2, PUS1, NSG1, TSPAN4, RBM19, EPM2A, HPF1, CDKN2D, SLC33A2, PTDSS2, ALDOC, HRH2, TNFSF10, COMMD7, RAB31, CSF2RB, DCAF16, PDE1B, ECI2, PHKA1, NOC2L, PARVB, SLC19A1, RBM43, FAM107B, TGFBR2, SMIM19, SMIM10, PHF11, CREB3L3, TNFSF11, GCNA, TET2, MELTF, SLAMF7, CREBZF, TTC38, TBL1X, OPTN, MICAL1, SYTL1, NPC2, PAQR7, CYTH3, AIM2, IFT57, MPV17L2, PREX1, POLR3C, KLF5, KCNK5, FMOD, TMEM204, HEMK1, HES6, IL16, PLXNA1, POMC, ITGA6, CHCHD6, TOR4A, EPM2AIP1, ABL2, RHOB, RFFL, TMEM33, STK17B, OASL, LMLN, ZNF266, KHDC4, SAPCD2, AK4, GPRASP1, PLEKHA2, C12orf75, FAM174B, UCK2, RYR1, NLRP6, GAL3ST4, CPXM1, SPRY1, SERP2, G0S2, LYPD3, CSGALNACT1, COL6A1, PLN, EPSTI1, NCR3LG1, B4GALNT4, CRYL1, TTLL3, N4BP2L1, EPS8L2, DENND3, CD47, NCBP3, POLR1A, ZDHHC2, PYCARD, EHD3, KIF21B, GOLM1, GNB1L, PAN2, CD48, DIAPH2, EPDR1, ELMO1, EDRF1, CDC42EP2, PIGF, C21orf58, SPSB1, COL6A2, CCL22, HLA-DMB, FRMD4B, COMMD10, CCR1, CAT, RAB37, TFR2, IGSF3, YPEL2, GALM, PTGER4, TCEA2, NCR2, SMAD3, ARHGAP33, TAPT1, UCP3, XCL1, TOMM40, PALD1, SYNGR2, MMACHC, RIC8B, IQGAP2, PTP4A3, PNISR, ZNF823, DPCD, PIM1, JAML, NCLN, TNFRSF11A, ADD3, C2orf68, IFIT2, CPNE7, KIT, PTGIR, ZNF569, VAMP2, GRAMD4, PARP4, P2RY8, TNFSF4, BCOR, DUSP4, CCNG2, PLD6, BMPR2, PCIF1, CYP2R1, B2M, FRAT1, CHCHD10, BTD, NIPA1, CYBRD1, NEBL, SBK1, PRMT2, PGAM5, SETD7, CCDC112, UBE2E3, SNX9, LEAP2, CLIC4, RAB3A, AHI1, BIRC3, GABBR1, PTGFRN, COL8A2, HERC5, FBXW11, CXorf65, HIPK2, MDM2, ABCA7, S100A4, MCAT, ZDHHC23, TSLIG3A, PHLPP1, NRGN, FBXW9, GPR171, HIP1R, RAI14, ZNRF1, PLOD1, FARP2, POLRMT, PEMT, HNRNPU, RIMS3, NIBAN1, CREM, ZNF83, F5, ENO3, WBP1L, ANXA2R, WDR76, SEC31B, DBH, WIZ, HELZ2, ALDOA, ZSWIM4, PUS7, MTF1, COL27A1, ATP6V1E2, THBS1, PIMREG, KISS1R, OFD1, DAPP1, PTMS, PDE6G, KIF26B, UAP1, S100A6, PHACTR2, MITD1, PPARGC1B, ABT1, DBN1, ITPRIPL2, TRADD, HGSNAT, PRKCB, CCDC71L, GSDMB, TUBA4A, PYCR1, ELOA, FIGNL1, TRAM2, PLAC8, FASN, PFKM, NEFH, SYTL2, GSTM3, CDYL2, CGREF1, PMP22, PTAR1, N4BP3, FASLG, TUBB6, GBE1, RNF166, IL2, REC8, SNX20, RRAS, DUSP16, AHNAK, PLAT, NOD1, PDCD1, LFNG, SFR1, NIPAL4, IFI44, CCR5, B3GALNT1, PRRT3, REG4, SLC38A12, EGR2, ZNF846, NDST1, C15orf40, BCAP29, PSTPIP2, NEU1, HLA-DRA, NCOA7, COL3A1, CD1C, PABIR2, OGT, RCN3, RAPGEF2, ZNF287, TMEM71, PNMA8A, CDK5R1, ENO2, ZNF563, ZNF786, PPM1F, IZUMO4, CXCL9, ZMYM1, FBXO48, LONP1, LGALS3, TASOR2, TNFRSF10B, RUVBL2, SOCS2, ERCC2, SOCS3, TMEM187, PTPN12, FCHSD2, STN1, SLC27A4, RTL6, HPGDS, GOLGA3, PMPCA, IDNK, GMPR, ANKRD36, TTLL1, ISM1, VCL, RAB4B, EIF4E3, BRME1, XAF1, SCARB1, PTGER2, BEND5, TOMM34, MSRB2, SEC14L1, PHEX, NRP2, ITGAM, CDKN2C, ABCA2, VAMP4, RNPC3, LY75, MFNG, MRC2, DOCK1, WSB1, KAT2B, SMO, PABPC1L, SLC2A4RG, LAIR1, ISG20, SPNS3, IFI44L, FARSA, SMG6, DPYD, DENND10, CABLES2, CD79B, UBE2E2, GNG8, VAMP5, PDK3, CBS, CSRP2, GPR183, EEF2, ITGB1BP2, LRIG1, ZNF785, PWWP2B, CD226, SLC66A3, PLA2G2C, RORC, QSOX1, ZDHHC4, RHOU, JAG2, FOXP3, SAMD4A, CYP27B1, PPP1R35, ACOX3, GNAI1, MAF, GJB6, PHTF2, MOCS3, THEM6, REEP2, SPRY2, TFRC, CKB, STK39, PCED1B, NEIL3, TREML2, CTXN1, TJP2, CARD9, SLA, SNX10, JUN, MCRIP2, STMN1, POU2F2, TBKBP1, DENND5A, AGO2, UROD, CES4A, ATF3, SAMD9, DDX28, HSD11B1, RASGRP1, MAP7, TCEAL1, SLC38A5, CHN1, CIITA, ELK4, CNOT12, FAM184A, CCDC70, TNFRSF21, DUSP22, SNX30, SERPINH1, DFFA, FOSL2, SENP7, NAB1, ITPR2, RHOV, CD9, LAT, SYK, E2F1, PRAG1, SUPT6H, KIFC3, MGST3, CEMIP2, MDM4, SLC14A1, ZC3H12C, RNF157, SQLE, ERP27, GPR18, SGO1, HLA-F, LRCH4, TGIF1, COL5A2, ZFP36, F2R, PCDH12, KCNJ15, NCDN, CD274, BOP1, CORO2A, ZNF529, WARS1, TFB2M, SGTA, SCARB2, CTHRC1, FAM3C, CD160, MAP3K1, ATG16L2, PDGFA, CHEK2, SFMBT2, CBLB, IL1A, TUSC3, C7orf57, UGCG, TNFSF8, CARMIL1, PRF1, TSPAN13, POLR2F, IL23R, INAVA, NAT14, PLP2, ZBTB26, CXXC5, CD70, GNA15, KIF5A, ACTR6, KIF5C, NMRK1, IL9R, DDX39B, IL1R2, MYO1E, FKBP1A, HERC6, STX12, CYP1A1, APOL3, C20orf204, IL4I1, FOSL1, GPR25, PSME1, NAAA, ADGRG5, RPL36A, SLC25A40, MYH10, DDX60L, PPARG, PATL2, RHPN2, CHD7, TNIP3, HGH1, SHF, ZNF775, KICS2, AGRN, ECHDC3, DDHD2, MMP2, BCL11B, MCOLN2, SOX4, UQCC5, F11R, SLC16A10, ABTB1, GPR65, ETV7, CXCR3, DIRAS3, CCDC50, PDE6B, IL18RAP, TBC1D2, SRGN, CTLA4, PIP5K1B, NPAS2, ZP3, PLS3, RPUSD1, MATK, SH3YL1, HERC2, PTGR1, TXK, SNN, IGFBP4, NFKBIZ, ZNF704, LYN, MPP1, TTLL11, LIPA, R3HDM2, NPTX1, FYB1, SLC16A5, FAH
